Gene lists read by software from the paper's tables and supplementary files (Rummagene). Names were converted to human gene symbols, whatever the organism studied; row order is not kept.

Genes (11): AKT1 BDNF COMT CRHR1 CTNNA3 FKBP5 GRIN2B HTR2A MAOA NR3C1 SLC6A4
Column: fpsyt-05-00048.nxml--Gene
Caption: interactions that play a role in the causation of schizophrenia and related conditions (Table **2**)  Molecular gene–environment interactions in severe mental illnessBDNFCRHR1HTR2AMAOANR3C1SLC6A4COMTAKT1FKBP5GRIN2BCTNNA3

Paper: PMC4030208
